Gene lists read by software from the paper's tables and supplementary files (Rummagene). Names were converted to human gene symbols, whatever the organism studied; row order is not kept.

Genes (169): HELLS SMARCA4 CDKN2D MDM4 NDUFA12 CCNE2 CCNA2 TFDP1 CD79B TAPBPL ORC6 XRCC4 PIM1 TYMS PRC1 MFNG EWSR1 PRKDC CCND3 H3C2 SYK LTB PRKAR2B EZH2 MCM4 CDC20 IFI16 CD27 IRF8 CDKN2C MYBL2 MELK CTCFL GNG7 CREBBP MAP2K1 CDK1 MSH2 PHGDH H2AX FOXM1 LILRB1 RAD21 BLK BMP7 FANCA IL10RA APOM E2F1 CDC25C PPP3CB MX1 KIF2C MCM2 PCNA FEN1 MDC1 CEP55 NASP MTF2 TOP2A NSD3 CDC25B NSD2 SRSF2 MSH6 KDM6A TCL1A RAD51 H3-3A RICTOR MAPK1 POLR2D WDR76 NUP107 MET TSC1 RASGRP2 ITGB1 NEIL1 MICB CENPF SLC25A1 SKP2 NF1 PTTG1 OAZ1 PSMB7 DTX1 ANLN TTK DDB2 H3C10 BCL6 TERT DNMT1 MBNL1 MDM2 TLK2 MCM5 TCF3 CXCR4 NDC80 GADD45B SMC1A ARID2 UBE2C MAP4K2 RFC4 RAC1 WEE1 PVRIG CDC7 NUF2 ACSF3 MME H3C8 ANP32B STMN1 PBRM1 TICAM1 RFC3 NDC1 PPP3R1 RB1 TNFRSF17 RRM2 CHEK1 LIG4 UBE2T FANCG CDK2 PLK1 ETS1 BIRC5 ATM HMGB1 TANK BRCA1 RASAL1 JADE1 MKI67 CD38 CDC6 SMC3 POLD4 AURKA BRIP1 SLAMF6 CDC25A POU2AF1 AURKB MTOR TCL1B CCNB1 IL4R UBB AICDA PKMYT1 MEN1 GADD45A ISG20 TUBB LILRB2 FANCB SH2B2 MCM7 STAG2 E2F5
Column: jci-135-187371-s245.xlsx-DZ_Spatial_Signature_DZ-UP-gene_gene_symbol_name

Genes (199): LAMB3 MAP3K8 IL13RA1 FN1 JAK2 IL15RA MAF TGFB1 RASA4 LAT LY6E APP IL21 C3 TRAF3 CR1 LGALS9 HCK NCR1 TCF7 CEBPA POLR1B TNF VEGFA SERINC5 HLA-A ALK COL27A1 HLA-DRB4 ZAP70 IRF4 TNFRSF1B ITK CD7 CD69 CDH1 GADD45G CTLA4 GIMAP4 LAMA3 IL32 DUSP2 NFKB2 SLC2A1 GNG4 SBNO2 CDH2 INHBB POU2F2 IL2RB SMAD9 PMAIP1 HLA-E CYLD TCF7L1 LTA CD63 IL6R DLL1 SAMSN1 TNC GATA3 TIGIT FCER2 NGFR DSC3 COLEC12 ICAM1 NECTIN2 GAS1 PRDM1 RASGRF1 CD2 NFKBIA MMP9 SOX9 CLU MYC PLD1 CD200 NFKBIE SERPING1 CD247 NFKB1 CD44 IL2RG CXCL14 FGFR2 VCAM1 IL18 CD40LG CTSH EGR2 DNMT3A TYMP CD3D BIRC3 RELB CD6 GNG12 MS4A1 EGR1 LCK MST1R TNFRSF1A HEY1 NLRC5 TNFRSF14 PTCH1 C1S SLAMF1 TMEM163 TNFRSF25 CD3E CSF2RB DDIT4 PDCD1 FGF11 IL6ST TAP1 CCND2 IDO1 IFNGR1 CD3G BATF ICAM3 ITGB8 TNFRSF9 STING1 HLA-DRA CD40 HLA-DOA HLA-B CEBPB ITGB4 IKBKE PFKFB3 CXCL13 FYN IER3 SH2D1A LGALS3 JAK3 HSPB1 PDPN CD83 HLA-DQA1 LAMC2 TNFRSF4 STAT3 HLA-C CXCR5 TRAF1 NR4A1 TLR4 DSP ITGAX DST ITGB2 STAT6 IFITM1 STAT1 MAP3K5 CD46 CD48 JUNB B2M CR2 BMI1 CLEC7A IL21R HLA-DRB3 EBI3 TFE3 HSP90B1 PLCB4 DUSP10 SOCS3 ICOS ESR1 TNFAIP3 ACY1 SPIB CD4 ZC3H12A IL7 MFGE8 PRKAR1B HLA-DPA1 HLA-F CAPN2 CD55 NCOR2 RRAD HLA-DRB5 IRF3 BCL2A1 HLA-DQB1 GATA2
Column: jci-135-187371-s245.xlsx-LZ_Spatial_Signature_LZ-UP-gene_gene_symbol_name

Genes (543): BCR SEL1L3 CLXN H2AC8 ALPK1 RACGAP1 MPRIP TSPAN13 RBMX SAC3D1 TMC5 DLGAP5 POLA1 IMP4 NUF2 COL1A1 PRKDC ARHGDIB RBBP7 MCUB CDK1 WASHC4 KPNA2 MSI2 ECEL1 SPDYE9 NCAPH HNRNPA2B1 MXD3 CDC20 CPTP HDAC7 PTTG1 PRR11 CDCA7 UBE2J1 H4C9 DNAJC9 NUGGC ARL6IP1 KIF20A RIOX1 MEN1 SLC9A7 SLC33A2 H4C5 DEPDC1 RTN3 MYBL2 MKI67 RBM38 LDAH NAA50 IFT122 H3C7 PRC1 CALM2 SLC15A4 H3C2 LAPTM5 ORAI2 CDCA8 SLC1A4 DEK TPGS2 PCLAF CD79B GRAP HMGN2 H2BC12L SLC30A4 REXO5 SPC24 UBALD2 CCNI2 SPC25 FANCI DAZAP1 WNK2 PLTP BICD2 STIM2 SUN2 TIMELESS CDT1 TMEM156 H4C4 ACYP1 TUBA1C H2AC20 NUMA1 NDC80 DUX4 SF3A2 TMEM107 H3C13 THSD4 GPSM2 HP1BP3 B4GALT1 MAZ ZNF101 CLIC4 PIM1 ANLN H3C1 ACKR4 PPP1R12C H2BC15 DCK BUB1B TONSL TNFRSF17 PBK CENPK RAD21 ANP32E MAD2L1 RRM2B ARHGAP11A CIAO2A HAUS8 H2BC3 H3C15 H2BC12 B3GLCT H2BC17 DEGS1 SMARCA4 H2AZ1 LPP SPIRE2 PAPSS1 HJURP H4C3 C1QA H2AC21 HNRNPH3 STK38 ZNF367 ATM GORASP1 RNF144B CCNE2 H4C2 H2BC8 MTDH TLX2 NXPH4 CBX5 H2BC18 SERINC2 CIP2A TROAP KIF18B CDCA2 CD9 ARHGAP11B MND1 LMNB1 SLC38A9 CD37 JSRP1 DMD TAS1R3 DDX39A NNT SUSD3 H2AC17 GINS4 PRDX3 GALR2 ISG20 KMT5A SCARB1 STK40 H2AC18 FAM241A H2AC12 DTYMK TEDC1 MCM4 CCNF GOLGA6C CCDC171 DPH7 H4C6 GGTLC2 KMT2A SGO2 SPAG5 ATG4B DNMT1 TASOR2 E2F2 MYBL1 BUB3 METAP2 H4C12 WDR90 H2BC5 H2AX CDKN2D CYB5R3 KIF11 CENPU FOXM1 H1-1 H3C10 BCL7A USP30 H4C11 TCF3 KIF20B TERF2 H1-10 NEIL3 RPA3 USP1 RNF122 KIF4A KIFC1 PSIP1 CXCR4 FAM111B KNSTRN NEIL1 MBD2 H2AC11 CASP2 CDK16 HRH3 RPL39L C15orf40 H2AC7 TYMS IL4R CETP NTN3 CIT SIVA1 PVRIG H3C3 APLP2 ST14 LDB3 RNASE1 THAP3 CDK5RAP2 MROH1 HNRNPD RANGAP1 CBX3 EEIG1 H2AC4 IGFBP3 MOB1B HMMR RUMY2 CXCL12 KCNN3 RASSF6 EZR AURKA CDK13 NUSAP1 RRM2 UBE2C LRWD1 H3C11 H2BC26 H2BC9 UCHL1 CCL21 MCM2 POTEB3 H2BC11 LBR STMN1 H2BC4 KRT8 PLEKHJ1 KANK2 H1-2 SMC4 COX8A TMEM68 CALM3 BAZ1B CNTROB SLX4 IFNLR1 NSD2 MSH2 RHBDF2 H2AC16 BUB1 GTSE1 C1QC KIF22 H2AC13 ZNF775 XKR6 PLK1 ASF1B BRI3BP ZC3H4 H4C13 FOXP1 NUCKS1 MCM7 DYNLT4 SLC2A7 RBM12B RALBP1 BGN MDM2 PHGDH SNED1 YWHAH H2BC13 CLPTM1L BIRC5 CRHBP DUT NEK2 TPX2 IGLL1 SYNE2 SYBU NCAPD2 CD27 CENPF SLBP DNA2 WDR62 KANK1 H2AC25 AICDA CCND3 RNF167 APOL5 ZWINT TCL1A ITGB3BP CDC27 BLK PAQR4 ACSF3 H2BC7 DUX5 TRNAU1AP H1-3 ATAD2 H4C14 SKA2 CNNM3 CKAP2L H3C12 NCOA3 ANKRD36 RAN MYEF2 ABCA1 TAPT1 MCM3 UGP2 PXMP2 SLAMF6 PLEKHA2 TIMD4 DTX1 AFF2 FANCA ARL11 AURKB CCNB1 FANCD2 DEPDC1B GCSAM CDC25C C21orf58 S1PR4 ZNF747 MRPL27 PPP2R5C PDF H4C1 SETBP1 RGCC TMPO ANAPC15 COL3A1 METRNL SLC40A1 RNF26 CENPA COL1A2 GINS1 H4C8 NUP210 SHCBP1 KIF2C GMFG FEN1 OAS1 E2F1 BLOC1S6 DNASE1 MCCC1 ARHGEF18 DENND6B CDKN3 TOP2A CLEC2D SEC62 H2BC14 LSM5 CDC25B RUBCNL NCAPG2 AEBP1 CD38 CNTRL RMI2 FAM107B AKR1B1 CDCA3 DCAF12 CPAP TACC3 SLC6A6 H3-7 NDC1 H3C8 ARL6IP6 UBE2S SMIM44 SYTL2 STIL CD99 TUBB4B CKS1B NCAPG MZT2B ESPL1 DCLRE1C PCNT TPD52 CKS2 PEX5 MME AIM2 EDEM1 PHTF2 BCAS4 PRDM15 DDX11 TUBA1B RCCD1 H2AC6 BMP7 H2AC15 FOXO1 MAG CFL1 TCEA1 LIG1 PTP4A2 CENPE SSBP2 CCDC69 AFF3 BRWD1 H2BC10 YPEL1 PCNA XPO1 CCNA2 SMC2 PRELP H1-4 EHMT1 SPRING1 LGMN CEP55 CSPG4 GPAT4 DBF4 TUBB TTK ALPI DMTN DSN1 CSNK1E LSM10 PTPN18 COX6A1 BACH2 H2AC14 JPT1 UHRF2 RIPOR2 SGPP1 ASPM H2BC6 H3C4 HMGB2 UHRF1 DHFR CTCF MCM6 TK1 PKMYT1 POU2AF1 SLC35E3 CLSTN1 PIF1 DYNC2I2 INCENP DVL1 LTB SLCO3A1 CBFB H4C16 POLH RRM1 CCNB2 SLC2A5 FNDC1 GRAPL PCBD2 H1-5 KIF23 SEC14L1 CENPM SRSF9 MED25 TUBB8B WDR76 NT5C2 MELK CDCA4
Column: jci-135-187371-s249.xlsx-DZ-UP_genes-gene_gene_symbol_name

Genes (475): C16orf89 TIGIT ALPK2 EGR2 DDIT4 LGALS9B CALR PARP14 ACTN1 CYP51A1 PES1 QPCT MDN1 VCAM1 JAK3 NGFR MT1HL1 NDRG1 FBRS YAP1 CAMK1 FAS TMSB4X VPS37B STAT6 TAP1 TRPV3 IGFBP2 TOX2 MSN PKM SNX8 SRGN SLFN5 PARK7 SUB1 CTTN HPCAL1 AHR ALDH2 PEPD CLIC2 C1orf115 CHD4 SCARA3 ZNF593 MAGEH1 EFNB2 PLSCR1 ARHGAP12 ABRACL MSMO1 BCAR3 LPCAT1 LARS1 FERMT3 PMEPA1 IDE HSP90AB1 MTARC1 IFITM1 POU2F2 RASSF2 EBI3 APRT LIPG ITM2A PSME1 SH3BP2 FKBP11 TBC1D22A RPL10A ITGB4 SIL1 MMP9 DHRS9 IL4I1 FOSL2 PPAN BIN1 SMCO4 SIRPA DSC2 CYTH1 PIP4K2A SBSPON IL27RA PEX3 DNAJC10 C1S P2RY12 NPHS1 CAPNS1 TMEM178B HYOU1 CD40 ZAP70 URB1 CD44 RAB27A GPR183 FCRL5 NDFIP1 NFKB2 AFAP1L2 PTPN6 ZMIZ1 ASAP1 EVL WLS IRF4 HACD2 DSP SSBP1 CD3G LSS ATP6AP2 DUSP2 TOMM7 C5orf15 BEX5 PAPPA FADS2 PLEK TNIP1 CSK LGALS3 VIM TIMP1 SYNDIG1 JARID2 MARCKS SYNGR2 PRXL2A TMEM163 CYB561A3 CDC42EP4 CTNNA1 B2M CAPG PRPF6 NFKBID POLR1B IL21R TSPAN3 DRAP1 PPP1R9B ITGAX DIAPH1 GNL3 MYO6 SERPINE2 TYMP PDIA6 CLU TCEAL9 CIITA CASP4 CASC3 NCCRP1 PVR CTLA4 SERPINA9 SOX8 S100A11 IL2RG IRF2BP2 FCRL3 CTNNB1 MVP WSB2 CLEC17A MLH3 TTC3 NCOR2 AGTPBP1 CD69 CALD1 TCEAL4 PLD4 FDCSP TRAF3IP3 ABCA6 CD6 VAV1 HSPB8 RELB TCF7 LAP3 RBM19 RCN1 SCIMP RGS10 CEBPA TCEAL2 CD74 SPECC1 DNPH1 EIF4E3 CLSTN3 STAT5A SNURF CD3E CDYL2 POLK GNG2 MRPL3 CD14 CEMIP2 TRIB2 LY75 HSPA1A ELFN2 CD48 FYB1 UBD ICOS SEMA7A OPRPN TM9SF2 SQSTM1 ARPC4 ARHGEF3 TSPAN33 HOPX EGR1 PACSIN2 XBP1 PLXNA1 SPOCK2 S100A6 ZYX TPM1 NOTCH1 CYBRD1 SIRAL2 LSAMP RGS9 CRIP1 SDCBP NHP2 PPP1R18 NIN JUP CHI3L1 PNRC1 NDN TOM1L1 RHOF RNH1 ADCY3 SIAH2 PCED1B CD83 RPS19 HAMP AKIRIN1 TPM2 SLC12A7 ZFP36L1 NPEPL1 TNFRSF14 FYN MRPL55 GUK1 ROBO1 EXOC3L4 TRAF4 CHST8 PRKCH PDCD1 TNFRSF9 HVCN1 PDIA4 HSPB1 IFT43 FMNL2 CHN1 SLAMF1 FADS1 TMEM119 CD82 ICAM3 RSL1D1 CLIC6 KYNU LPXN MS4A1 SH3BGRL DPYSL4 NUB1 CD3D LCK LCP2 MDK CD72 GIMAP7 LGALS9 IGFLR1 BATF3 TMEM150C TDRP LITAF PFKFB3 RFX5 SDC4 GRN ADAMDEC1 CSF2RA CTHRC1 RARRES2 TRMT1 NFKBIB SLC1A2 RAMP1 ARMCX4 RBPMS GJA1 ARPC1B SREBF2 SERINC5 RSU1 PDK3 SYTL1 DDR2 TNFAIP2 CNN3 ANKRD29 DHCR24 RBPJ IQSEC1 ANXA7 LASP1 CAVIN3 BIRC3 BATF SARAF SGPP2 CXCL14 PRRC1 FNDC3A VASP ITGB2 PRMT1 CR1 EPHX2 EPB41L3 DGKA FN1 HSPA8 CD5 GOLGA8A ESR1 ADARB1 PTGDS HSP90B1 AHDC1 TMSB10 HSPA5 SQLE PLA2G2D CD22 CITED4 PHF6 SSR4 MXRA7 TRIM8 TNFRSF25 EIF5B ECHDC1 PPIC PRUNE2 ANXA6 LMO2 SUPT5H MARCKSL1 MGST3 PCCA CSF2RB NAF1 RNASET2 LMNA PRKCZ CREBL2 GCDH CXCL13 SERPINA5 AMPD3 DHX37 CREB3L2 EDIL3 SNX9 BCL2A1 ZBTB38 HAPLN3 SUSD1 PSMA1 TOLLIP STAT1 LYSMD2 MKNK2 MAOB CR2 CTSH CD7 TNFRSF1B FCER2 TCF7L2 FAM162A DPY19L1 ICAM1 SLC23A2 CYP27A1 LDLRAD4 CSTA MOXD1 ZC3H12D EPAS1 NFIC JUND IL6R COX7A1 SERPINA3 ARID5A BHLHE40 HAL FBXO41 PIK3IP1 IFI30 IL13RA1 SMAD9 ODC1 GGT5 CLMP ACHE CORO1C PSME2 PPA1 CDH11 MAF HMGCS1 PRDM1 IL32 JAK2 FCAMR UQCRC2 IER2 MAN2B1 NFKBIA RAB8B AHCYL2 BBS2 RAB13 LGALS9C NAB2 ERP44 VARS1 MAP4 CD200 CAPN6 SPIB SARDH SBNO2 PTPN1 SIGLEC10 FOXP4 SAMSN1 TSC22D3 INHBB MYH11 PPP2CB SNX29 TNFAIP3 SMOC2 RIGI
Column: jci-135-187371-s249.xlsx-LZ-UP_genes-gene_gene_symbol_name

Genes (161): TFDP1 PTTG1 ITGB1 MTF2 TSC1 TTK BRCA1 FOXM1 RB1 BLK MKI67 IL10RA CDC7 MTOR PRKDC MDM4 TCF3 MSH6 MEN1 ATM PPP3R1 POU2AF1 CD38 MCM4 CDC25A FANCB CCNE2 CDKN2C CCND3 IFI16 MCM5 MET TOP2A CENPF CDKN2D HELLS PBRM1 BMP7 PLK1 CDC20 TUBB CDC25C AURKB FANCA CCNA2 APOM PKMYT1 SYK RASAL1 POLR2D MME PPP3CB STAG2 ANP32B CDC6 MELK DNMT1 PVRIG WDR76 NDC1 EWSR1 FANCG LTB MCM7 PSMB7 ISG20 GADD45B CCNB1 SMC1A NDC80 PRKAR2B SMARCA4 MAP4K2 AURKA ORC6 CHEK1 H2AX TAPBPL CD79B SKP2 RFC4 MYBL2 FEN1 CDK1 KIF2C BCL6 MAPK1 LIG4 TERT MAP2K1 POLD4 TNFRSF17 OAZ1 GNG7 TYMS GADD45A SMC3 NSD2 PRC1 UBB MDM2 RAC1 BIRC5 WEE1 E2F5 MFNG RRM2 PIM1 STMN1 TICAM1 MX1 CDC25B UBE2C RFC3 CREBBP MSH2 MBNL1 MDC1 NDUFA12 PCNA XRCC4 RICTOR ANLN NUP107 SH2B2 IRF8 ACSF3 JADE1 NEIL1 CD27 UBE2T SLAMF6 ETS1 DDB2 E2F1 H3-3A BRIP1 NF1 RAD21 RASGRP2 CXCR4 RAD51 SLC25A1 TANK CEP55 AICDA CDK2 NUF2 KDM6A MCM2 ARID2 CTCFL SRSF2 PHGDH IL4R DTX1 NASP HMGB1 TLK2 NSD3 EZH2
Column: jci-135-187371-s253.xlsx-Supl_Fig_4E_-_DARK_ZONE_SIGN-Quantitative_GSEA_output

Genes (168): CDC25B CD27 SRSF2 ANLN IL10RA MYBL2 CXCR4 MAPK1 MTOR TERT MCM5 NDC1 TYMS ATM DDB2 MKI67 CDK1 UBE2C POLR2D AURKA CCND3 DTX1 NSD3 ANP32B H3-3A CEP55 CREBBP LIG4 MET TOP2A MME MAP4K2 PKMYT1 MX1 IL4R NUP107 BMP7 MDM2 SMC3 NDC80 UBB H2AX TTK CTCFL TAPBPL MEN1 SH2B2 RAD21 MDM4 ETS1 BCL6 ACSF3 TANK MSH6 FANCG TSC1 H3C2 ISG20 KDM6A MBNL1 SMARCA4 DNMT1 TCL1A SYK RRM2 PRC1 CCNB1 BRCA1 SMC1A RASGRP2 NASP ORC6 HMGB1 CD38 FEN1 CD79B CHEK1 MICB HELLS LILRB1 GADD45B PHGDH CCNA2 CDC6 GNG7 WEE1 UBE2T TUBB PTTG1 FOXM1 RICTOR OAZ1 STAG2 TLK2 E2F1 ARID2 GADD45A MDC1 CDC7 APOM PLK1 FANCB PVRIG EZH2 CDC25C PRKDC POLD4 IRF8 E2F5 MELK MCM4 RFC4 PCNA FANCA NEIL1 JADE1 BLK CDC20 WDR76 EWSR1 LTB MTF2 RB1 CCNE2 PPP3CB KIF2C POU2AF1 AICDA RASAL1 NDUFA12 PBRM1 MCM2 CDKN2D TICAM1 H3C8 AURKB NSD2 BRIP1 MCM7 SLAMF6 XRCC4 TFDP1 TNFRSF17 NUF2 SLC25A1 CDK2 CENPF MFNG SKP2 CDC25A BIRC5 RFC3 MSH2 PIM1 IFI16 MAP2K1 STMN1 RAC1 NF1 RAD51 TCF3 H3C10 PSMB7 CDKN2C PPP3R1 ITGB1 TCL1B PRKAR2B
Column: jci-135-187371-s253.xlsx-Fig_4M_-_DARK_ZONE_SIGNATURE-SYMBOL_gene_symbol_name

Genes (44): IRF9 CD69 IFNGR1 HLA-C CDKN1A HLA-B HLA-F B2M OAS1 ITGB7 IRF3 NOD1 HLA-DQB1 NCAM1 IRF1 HLA-DQA2 GBP1 IRF8 RIPK2 CD74 HLA-DRB5 TRIM21 HLA-DPB1 PML HLA-DRA HLA-DPA1 STAT1 OAS2 HLA-A IRF2 CD86 SOD2 GBP4 IFITM1 ICAM1 IRF7 IRF5 OAS3 IFI16 CSF2RB HLA-E HLA-DQA1 OASL IL10RA
Column: jci-135-187371-s253.xlsx-Fig_5D_-_IFNG_STIMULATED_GENES-SYMBOL

Genes (30): HLA-DOB HLA-DPA1 HLA-DOA PSMB8 HLA-B B2M RFXAP HLA-DMA HLA-DRB5 PSMB9 HLA-F TAP1 MICB HLA-A RFX5 CIITA HLA-DRB1 NLRC5 HLA-C TAPBP HLA-DPB1 RFXANK HLA-DRA HLA-DQA1 HLA-DQB1 HFE HLA-E TAP2 HLA-DMB MICA
Column: jci-135-187371-s253.xlsx-Fig_5D_-_MHC_genes-SYMBOL

Genes (133): MFGE8 HCK RELB BCL2A1 NECTIN2 MAP3K8 SBNO2 CD40 DDIT4 ZC3H12A CD3G EGR2 MAF IL32 HLA-DOA TYMP PFKFB3 IFNGR1 HLA-DRB5 POLR1B DNMT3A CD83 NFKB2 TNF BIRC3 SAMSN1 LAT TAP1 CD63 NGFR LTA HSPB1 MST1R CYLD TRAF3 DST TCF7 LCK IL18 IL15RA CD3E EGR1 HLA-B TFE3 HLA-F IFITM1 B2M CD48 CSF2RB RASA4 ITGB4 TMEM163 PRKAR1B IL2RG CEBPA JUNB ACY1 C1S PMAIP1 CD55 IL6ST NFKBIA HLA-DQB1 SPIB STAT6 CLEC7A CEBPB CD247 POU2F2 ITGB8 TRAF1 JAK2 MS4A1 ITK VEGFA DUSP2 TIGIT IRF3 STAT1 IKBKE PDCD1 CD69 SLAMF1 PTCH1 SH2D1A IER3 HLA-DPA1 CXCR5 NLRC5 ICAM1 ICAM3 DSP TNFRSF1A HSP90B1 CTSH CR1 HLA-A RASGRF1 HLA-DRA TNFRSF9 ITGB2 FGF11 NR4A1 NFKBIE TGFB1 TNFAIP3 NCOR2 TLR4 MYC TNFRSF14 SMAD9 JAK3 MAP3K5 PRDM1 CD46 STAT3 GAS1 TNFRSF1B SOX9 FYN CR2 DLL1 HLA-DQA1 HLA-C NFKB1 HEY1 EBI3 BMI1 SERINC5 HLA-E SLC2A1 DUSP10 IL21R
Column: jci-135-187371-s253.xlsx-Fig_5E_-_LIGHT_ZONE_SIGNATURE-SYMBOL

Genes (165): POLR2D RAC1 IFI16 SRSF2 CCNB1 TOP2A STAG2 H2AX DDB2 ATM PCNA PRKDC MCM4 KIF2C MCM7 SYK CENPF ORC6 MET JADE1 ANP32B POLD4 GADD45A RB1 PRKAR2B APOM TLK2 PSMB7 MYBL2 CXCR4 CDC6 CDC25C CCNA2 TERT CD38 MSH6 FANCB MDC1 EZH2 MAP2K1 CCNE2 PKMYT1 DTX1 PPP3R1 SMC1A CREBBP MTF2 NUP107 BLK RRM2 RAD51 CD79B H3C2 ETS1 MSH2 NDC80 SMC3 PPP3CB GNG7 BRIP1 CD27 CDC25B XRCC4 MME IL10RA NASP UBE2C HELLS TANK SMARCA4 IRF8 BRCA1 PBRM1 MTOR RASGRP2 SKP2 CDK2 CDC20 CEP55 PVRIG RASAL1 H3C10 MDM2 TFDP1 TSC1 CDC7 CHEK1 UBE2T PTTG1 MELK MKI67 KDM6A RFC3 IL4R SLC25A1 ANLN CDK1 MICB PHGDH GADD45B MAPK1 DNMT1 AURKA CDKN2C PLK1 MCM2 E2F5 ACSF3 TCF3 WEE1 TTK TUBB RICTOR TNFRSF17 CDKN2D NF1 EWSR1 NEIL1 NDUFA12 OAZ1 FANCG PRC1 BIRC5 SH2B2 PIM1 ISG20 ARID2 BCL6 NDC1 LTB FANCA RAD21 MDM4 WDR76 RFC4 SLAMF6 TCL1A TICAM1 MCM5 H3C8 CCND3 MBNL1 TYMS MFNG E2F1 POU2AF1 MEN1 TAPBPL FOXM1 AURKB HMGB1 BMP7 CDC25A NUF2 NSD2 NSD3 LIG4 STMN1 H3-3A ITGB1 FEN1 AICDA UBB MX1 MAP4K2
Column: jci-135-187371-s253.xlsx-Fig_5E_-_DARK_ZONE_SIGNATURE-SYMBOL

Genes (124): RPL19 RPL13 IER2 MCM5 RPS27A ARPC5L RPS9 ARL6IP6 RPL12 RPL36 RPL17 HMGA1 RPS29 PAQR4 EEF1A1 RPL27A DUSP2 TRAF4 RPL21 CHAF1A UNG MT-ND3 RPL6 PRELID1 MCM4 RPS14 MIF RPL32 RPSA RPL10A NOP56 RPL24 RPS28 RPL13A MT-CYB RPS19 FAM111B RPL41 RPS25 RPS16 RPL35A RPS2 MT-ND4 RPS5 RPS17 RPL11 SET RPS3A FEN1 SVIP SLC20A1 RPS3 GNL3 FTL RPS12 NPM1 RPLP1 POU2F2 RPL23 NME2 MT-ATP6 RPL9 RPS18 GINS2 PRMT1 RFC4 WDR76 RNF138 RPL26 RPL36A CISD3 CHCHD10 RPL18A RPL27 RPL8 RPL10 RPL7 PAICS EEF2 RANBP1 RPLP2 RPS6 RPL23A IFI30 RPL3 RPS4X RPL7A RFC2 HELLS MARCKSL1 RPS7 VPREB3 SLBP RPL34 RPS27 SERPINA9 CLSPN CENPX HSP90AB1 EIF5A RPS15A RPS21 ATP5MC1 SNRNP25 ASF1B RPS24 RPLP0 CDC6 RRM2 E2F1 RPS23 SRM MCM3 RPL4 HNRNPAB DDIT4 ATAD2 PCNA RPL37A CCNE2 RPS20 GMNN TMEM223 RPL35
Column: jci-135-187371-s254.xlsx-AICDA_low-UP-Unnamed_1

Genes (251): UBB SGO2 CCNDBP1 APOLD1 FOXP1 TSG101 FAM107B STMN1 CKS1B DAZAP2 ERAP2 HMGB2 SNX2 ACTG1 CKAP2 RACGAP1 LAMTOR4 MND1 GADD45B MKI67 RAD21 S100A10 HNRNPA2B1 RUMY1 NCAPG HMGB3 STX7 SKA2 VIM CLEC2D ARPC2 SAPCD2 SPDL1 CKAP5 CKAP2L FAM3C FAM241A CENPE ACTR3 CD81 LBR SDCBP BUB1B PSMA4 DYNLL1 RUMY4 KIF11 SGPP1 PBK RHOH PTTG1 UBE2J1 TUBA1C RBMX RCSD1 HINT3 RALBP1 TPM4 ARHGDIB SYBU CDC25B SMC4 RAD17 MXD3 CDCA3 UBE2G1 ASPM NPAS1 TAX1BP1 UBE2C KPNA2 CDKN3 CCNB1 SLC30A4 TPX2 CDCA2 CD59 LAPTM5 KNSTRN IFT57 TRIM59 CTSS HJURP SMARCA4 MDM2 RAC2 NEK2 HMGB1 CR2 CETN3 ZNF706 NUF2 TMBIM4 BIRC5 ANP32E DLGAP5 GPSM2 BTG1 CCNA2 KIF4A SUN2 FAM110A BUB3 RUMY3 RPS27L SEC14L1 BUB1 DAAM1 RRM2B TUBB4B POLD4 TOP1 AICDA CDCA8 MAD2L1 AKIRIN2 NUSAP1 NUCKS1 PCBD2 NCAPH GCSAM CALM3 KIF2C ACTR2 QRSL1 CCNH RNF26 UBALD2 DCK CALM2 UBE2S SEPTIN7 PIF1 PLK1 MED30 REEP4 TUBB SUSD3 LRRFIP1 FMNL1 CCNI CRLF3 PTP4A2 SPAG5 POLH HSD17B11 ACTB KIF14 TAGAP ITGAE CENPF OS9 ECT2 TMEM263 BRD8 SYF2 CCNF CDC20 KIF20B HMMR CCDC18 BCAS4 CAPZA1 G2E3 JPT1 DZIP3 EAF2 MYL12A MIS18BP1 CEP55 ARHGEF39 RUVBL2 H1-10 ARPC3 ST8SIA4 EZR CKS2 PLIN3 NEIL1 GTSE1 GNG7 TMBIM6 KIF23 CHMP1B KIF20A ARL6IP1 POLR3GL NCAPD2 AURKA MZT2B GMFG EMC9 TACC3 TMEM131L SGO1 DAPP1 SNAPC1 TCEA1 HNRNPH2 HP1BP3 DDX6 ARHGAP11A RAP1B DCTN3 TCL1A TRAPPC1 H2AZ2 RSPRY1 DCAF12 PRC1 SFPQ FBLN5 NDC80 PAIP2 HMGN2 CCNB2 AURKB KIFC1 PSRC1 CFL1 WSB1 H3-3B CDK1 KMT2A RCCD1 DEPDC1B ARLN SLC35E3 TROAP EVI2B CCNG2 CALHM6 DBF4 PRMT2 CXCR4 CEP20 XRCC6 SACK1D MYEF2 RASSF6 H3-3A HYLS1 PRR11 MILR1 DEPDC1 KIF5B CENPW KIF22 TIPRL TOP2A CENPA
Column: jci-135-187371-s254.xlsx-AICDA_high-UP-Unnamed_1

Genes (90): LIG4 H2AX FANCA RAD51C GTF2H3 FANCE MAD2L2 RPA3 CCNA2 ERCC6 RAD52 FANCG EP300 FANCB WRN ATRX ERCC2 XPA POLR2A UBC HMGB1 DDB2 BRIP1 RAD51 PMS2 NTHL1 FEN1 ERCC3 POLD4 ISG15 BLM EYA1 FANCF CCNA1 CDKN2D MAPK8 BAP1 UBB RAD21 CHEK2 NEIL1 UBA7 RFC4 UBE2T PCNA MUTYH SOD1 ATR RFC3 PRKCG EXO1 FANCL MLH1 BRCA2 PRKDC XRCC4 POLR2D GADD45G TP53 MGMT FAAP24 RPS27A POLB CCNO ACTB NSD2 ABL1 RAD50 BRCA1 MDC1 MSH2 TP73 CHEK1 MSH6 POLE2 ALKBH3 MNAT1 SMC1A MRE11 ATM NBN POLD1 ALKBH2 PIAS4 POLR2J POLR2H RBX1 FANCC GADD45A CDK2
Column: jci-135-187371-s255.xlsx-DNA_Damage_Response-gene_gene_symbol_name

Genes (166): NGFR H3C8 CCNA1 NSD3 WT1 PBX1 NFKB2 WNT16 HHEX ERG CD40 BIRC3 ARNT2 DDB2 H3-3A NSD2 KDM5C TSPAN7 CDKN2C SUV39H2 LCOR MYC EGR2 HPGD ATM CREBBP JAK2 PDGFA NFKB1 FLT3 PAX8 MAF HDAC2 CD86 IL1R2 CDKN1B ETV4 HDAC3 EWSR1 RELA BCL2L1 TP53 TMPRSS2 GATA1 BRD4 FLT1 IL6 SIX1 ETV7 MMP3 HDAC10 BAIAP3 EPM2AIP1 CD14 PLAT DUSP6 IGFBP3 H3C2 H3-5 BCL6 FUT8 BAX HMGA2 FAM124B CSF2 MLF1 MEF2C TBL1XR1 TCF3 JUP SMARCB1 ITGB7 ITGAM NTRK1 TLX1 KAT2B ELANE ARID1B CCNA2 SMARCA4 DDIT3 ATF3 H3C10 HOXA9 MEN1 RUNX1T1 TFE3 CCND2 PTCRA NCOR1 BRD2 MYCN RXRG GATA2 HOXA11 ZEB1 FCGR1A UTY HDAC1 MET NFKBIZ PLAU BMI1 KMT2C MLLT3 ATF2 CCND1 CEBPE GZMB MDM2 RUNX1 SIN3A NR4A3 PAX3 DNMT3A SETD2 PBRM1 MPO JADE1 SSX1 PAX5 CEBPA TRAF1 ASXL1 PPARG EZH2 CDK4 IGF1 ARID1A H2AX IGF1R ID2 KMT2D GADD45G TGFBR2 BRD7 IL3 PROM1 IL2RB REL GADD45A GRIA3 MMP9 CDKN1A ZBTB16 EP300 EYA1 HELLS KDM6A PBX3 MECOM ATF1 ARID2 HOXA10 CEBPB BCL2A1 CSF1R PML GADD45B ETV1 BRD3 NSD1 CXCL8 NUPR1 ACTB SP1
Column: jci-135-187371-s255.xlsx-Epigenetic_Regulation-gene

Genes (81): CASP1 CCL4 NLRC5 RIPK1 RPS27A IL12A FADD TBK1 POLR2H IFNA8 S100A12 MAPK10 STAT6 ISG15 UBA7 CCL5 MAPK11 EP300 APP CASP10 TRAF6 IFNB1 MAP3K1 IL12B CTNNB1 PRKDC MYD88 TRIM21 CGAS CASP8 IKBKE TNFAIP3 TRAF3 MAP3K7 RELA NFKB1 SAA1 CYLD IL1B MAPK12 CREBBP TNF UBB UBC MAVS IFNA2 ITCH IL6 IKBKG IFI16 TLR3 ATG12 IL33 CHUK CXCL8 RIGI IFNA7 PIN1 MAPK14 HMGB1 ATG5 MRE11 IFNA1 RIPK3 IL18 IFIH1 NFKBIA PYCARD NFKB2 STING1 DTX4 IRF7 TRAF2 TICAM1 TANK IRF3 MAPK8 MAPK9 S100B IKBKB CXCL10
Column: jci-135-187371-s255.xlsx-RNA_and_DNA_sensing-gene

Genes (31): GRID1 COL5A1 TBC1D22A ZNF395 PGK1 ENO1 PGM1 NREP PAM ALDOC FAM162A LSP1 BCL2 GPR146 GBE1 PEX11A ABLIM1 AICDA CFAP96 PDK1 PLIN1 RAD51B LDHA AK4 TERT PFKFB4 DTWD2 PPFIA4 BNIP3 NUMBL DENND1A
Column: jci-135-187371-s247.xlsx-ATRi-DMSO_DEGs-DMSO-UP_genes_DMSO_up-modulated_genes_in_both_cell_lines_HT_and_SUDHL5

Genes (42): IL23A RIGI PRDM1 H2BC5 FAS SCN8A DCAF4L1 IER5 H1-2 ITGA6 CCDC184 DLX1 FCRL3 CFAP70 APOBEC3B OR2T29 JAK3 H2AC15 COLQ DHRS2 C5AR1 CDKN1A THSD1 JMY H2AC6 H4C8 ARRDC3 PRAF2 H3C10 TMOD1 MDN1 ABAT MADCAM1 TRIM73 DGAT2 LRTM3 PDZK1 FCGBP CDH24 H2BC11 IL4I1 AP3B2
Column: jci-135-187371-s247.xlsx-ATRi-DMSO_DEGs-Unnamed_1

Paper: PMC12435852
